Source: Rummagene, which extracts columns of genes from supplementary tables. Genes are given as human symbols even where the study used another organism, and not in the table's order.

Genes (7): ALB, AMBP, B2M, CLU, HAVCR1, LCN2, SPP1
Column: pone.0227219.s004.xlsx-Sheet1-Component_Weights; pone.0227219.s003.xlsx-Sheet1-Component_Weights; pone.0227219.s005.xlsx-Sheet1-Component_Weights; pone.0227219.s006.xlsx-Sheet1-Component_Weights
Caption: increased odds of being born low birth weight (95% CI: 16.6, 141) (S3 and **S4**)  Comparison of primary (linear WQS regression) and secondary (logistic WQS regression) analyses of kidney biomarker indices estimated for continuous birth weight or dichotomized low birth weight.Models were adjusted for child sex, age, BMI, indoor smoking, and urinary creatinine. Larger weights indicate greater contribution of the protein to the index.(XLSX)  Click here for additional data file

Genes (5): AMBP, B2M, HAVCR1, LCN2, SPP1
Column: pone.0227219.s002.xlsx-Sheet1-Protein
Caption: smoking. Further, Pearson correlation between each protein and the birth outcomes are reported in **S2 Table**  Pearson correlation, r (p-value), between the birth outcomes, gestational age and birth weight, and each kidney biomarker.(XLSX)  Click here for additional data file

Paper: PMC6938375
